Paper: PMC6624262
Gene lists read by software from the paper's tables and supplementary files (Rummagene). Names were converted to human gene symbols, whatever the organism studied; row order is not kept.

Column: 41467_2019_Article_10858.nxml--Unnamed_2
Caption: Based on our final design (Fig. **2**)  Optimization of reaction conditionsCatCPA3CPA4CPA5CPA6CPA7CPA8
Genes (5): CPA3, CPA4, CPA5, CPA6, CYP2A7
